Paper: PMC8109149
Source: Rummagene, which extracts columns of genes from supplementary tables. Genes are given as human symbols even where the study used another organism, and not in the table's order.

Column: NIHMS1662702-supplement-1662702_Supp_Tab1-5.xlsx-Supplementray_Table_5-Unnamed_1; NIHMS1662702-supplement-1662702_Supp_Tab1-5.xlsx-Supplementray_Table_5-Unnamed_2
Caption: for up to 694 days in vitro (summarized in Extended Data Figure 1a and **Supplementary Tables 1**)
Genes (480): ANKS1B, BCL11A, UBR5, ADSL, OTUD7A, CTCF, RAI1, PRR12, ANK2, TAF1, SLC9A6, KATNAL2, CHD8, CPEB4, ZMIZ1, SMARCA4, WDR26, LAMB1, RPS6KA3, FOXG1, KIF5C, RELN, GPHN, HIVEP2, BRSK2, ZSWIM6, RBFOX1, P4HA2, SLC35B1, MED13, CDC42BPB, P2RX5, EP400, ATP2B2, MYO5A, CIB2, PRKN, ARID1B, TRIO, ALDH1A3, NUP155, CUX1, CHAMP1, CHD7, EBF3, AHI1, TET3, EEF1A2, ADCY3, CACNA1C, UNC79, CNTNAP3, CDKL5, CEP135, GNAI1, KIF14, PHF21A, RAB43, TNRC6B, RALGAPB, SET, PPM1D, RALA, KAT2B, SCN8A, DIP2A, RAD21, ITGB3, LZTR1, CC2D1A, EFR3A, DEPDC5, NR2F1, EHMT1, NF1, PTCHD1, SNX5, GABRG3, TBC1D23, SPARCL1, PHF12, SPAST, KMT2A, NAA15, SLC38A10, CNTNAP2, USP15, STXBP5, SLITRK5, DDX3X, TRAF7, ASXL3, ELP4, NBEA, AVPR1A, SYNE1, NFIB, KCNQ2, SMC3, PIK3R2, TTN, BAZ2B, CNTN6, AGO4, KDM6B, PRKD2, CEP41, IRF2BPL, LDB1, ANXA1, TERF2, AUTS2, SATB1, TRIP12, ZMYND11, GRIP1, CELF4, NRXN3, PHRF1, HEPACAM, PAX6, HNRNPH2, POU3F3, MEIS2, POGZ, PAK1, PPP2R5D, ELAVL3, ZC3H4, DLL1, PER2, CASZ1, SETD1B, TBR1, DLG2, PHF3, CUL7, GALNT8, KCNS3, FRMPD4, ACY1, GABRA3, XPC, CSDE1, GPC4, USP9X, DMD, NFIX, TRIM23, GABRB3, CEP290, LNPK, RANBP17, NTNG2, SPEN, PSMD12, PRICKLE1, DSCAM, CTNNA2, CNTN5, GRIA2, DOCK8, PRKD1, FMR1, ZNF804A, TAOK2, CAMK2B, HIVEP3, DMPK, CNTNAP4, CUX2, TCF7L2, GRIA1, ACHE, TCF4, NR3C2, PREX1, SRSF11, KCNB1, PARD3B, NACC1, PCCB, AGAP2, TBCK, CHD1, TAOK1, CUL3, ATRX, MBOAT7, NRXN1, PPP1R9B, MBD5, NCOR1, UBE3A, SON, PPP2CA, CAMK2A, SEMA5A, CDK8, PCDH19, RAB2A, MED13L, NUDCD2, FOXP2, ICA1, ARHGEF9, KDM5B, DEAF1, HMGN1, ZNF292, CYFIP1, SETD2, SETBP1, KDM6A, ASPM, DPYSL2, CAPRIN1, CTNND2, ADA, CACNB2, NAV2, AP2S1, PACS1, SCN2A, GIGYF2, KIAA0232, USP45, UBN2, TANC2, KDM4C, STXBP1, APH1A, MYO9B, LMX1B, CACNA1A, ATP10A, PTPN11, ZMYND8, SCN1A, WASF1, CACNA1E, PLCB1, SUPT16H, ILF2, EP300, HECW2, HCFC1, CACNA2D3, CNTN4, KDM5C, CCNK, EMSY, NTRK2, DHX30, HUWE1, C12orf57, HDAC4, KCNQ3, DIP2C, SLC45A1, SNX14, ATP1A3, NCOA1, PAX5, PLXNB1, YWHAG, SATB2, OCRL, ANK3, NLGN3, NLGN1, TBL1XR1, SLC1A2, GRIN2B, BRAF, SYNGAP1, PTEN, KANSL1, GABRB2, IQSEC2, CCT4, PACS2, CLASP1, GATM, WAC, ACTB, NCKAP1, NSD1, NLGN4X, ACTL6B, SMARCC2, KIAA1586, AFF2, PRICKLE2, KMT2E, DYRK1A, SGSH, ARID2, OXTR, UNC13A, GGNBP2, OPHN1, CGNL1, DLGAP1, CNKSR2, SYT1, MED12L, KIRREL3, RORA, LRRC4C, TRAPPC9, TRAPPC6B, SHANK2, KAT6A, MKX, BRWD3, PHB1, TET2, SMC1A, PHIP, PLXNA4, RHEB, PCCA, NTNG1, CNR1, WDFY3, MECP2, CORO1A, SAE1, PRKCB, ZNF462, TSHZ3, UPF3B, AP1S2, ASTN2, CHD2, AKAP9, VEZF1, NRXN2, WWOX, RORB, HDAC8, GRIN1, KMT2C, HECTD4, CHKB, DPP10, ARX, GABBR2, MTOR, SRCAP, FOXP1, FBN1, ALDH5A1, ERBIN, BCKDK, CDK13, ATP1A1, DOLK, MAGEL2, JARID2, ANKRD11, TRRAP, CTNNB1, PRODH, CDH13, VPS13B, GRIK2, DENR, SLC7A3, TMLHE, PTK7, TBC1D31, SIK1, RIMS1, SETD5, BTAF1, INTS6, CCNG1, ASH1L, KPTN, CACNA1H, SLC7A5, STAG1, UBR1, ADNP, HDLBP, HNRNPU, DISC1, HCN1, POMGNT1, GRIK5, SHANK3, QRICH1, CLCN4, ZBTB20, MET, CHMP1A, SMARCA2, HRAS, DLG4, TAF6, GRID1, CACNA1D, NLGN2, PPP5C, VAMP2, LRP1, AGO1, MACROD2, SLC6A1, FBXO11, APBB1, SIN3A, TTI2, ETFB, GIGYF1, NEXMIF, PHF8, MEF2C, TLK2, DNMT3A, AHDC1, CTTNBP2, KDM3B, GFAP, CNOT3, MAP1A, TSC1, SOX5, PAK2, UBE3C, CHD3, CHRNA7, SHANK1, NIPBL, SKI, RERE, RAC1, KCNJ10, DHCR7, PHF2, NUAK1, LEO1, DYNC1H1, RLIM, YY1, RFX3, NFE2L3, SBF1, RBM27, NINL, KMT5B, TM9SF4, SLC12A5, RNF135, MYT1L, ALG6, CASK, USP7, ASAP2, AMT, CYP27A1, INTS1, NR4A2, ST8SIA2, CIC, SCN9A, TSC2, GRIN2A, EIF3G, TRPC6, SRPRA, MYH10, SMAD4, BCORL1, HERC2, TCF20, ROBO2, CREBBP

Column: NIHMS1662702-supplement-1662702_Supp_Tab1-5.xlsx-Supplementray_Table_5-Unnamed_5
Caption: for up to 694 days in vitro (summarized in Extended Data Figure 1a and **Supplementary Tables 1**)
Genes (350): MBTPS2, ITGA7, PANK2, IDS, ERCC8, HMGCL, BBS4, TIMM8A, YY1, CA2, FKRP, HEXA, POMGNT1, FBN1, PEX6, AK1, EIF2S3, PCCB, CASK, RPL10, DNMT3B, ZDHHC15, PHF6, AFF2, MGAT2, NEU1, MED23, GNAS, OCRL, MCOLN1, PDHA1, MLYCD, OPHN1, PTPN11, MOCS1, NSD1, DIPK2A, HEXB, PEPD, THOC2, GALT, SYN1, CTSA, CHD7, COX10, LAMA2, SLC25A15, MOGS, FUCA1, DPYD, EP300, MANBA, SDHA, RPL15, NAA10, NPC1, RAF1, MCPH1, CPS1, ZNF674, GRIN2A, GNS, TCN2, THRB, GFAP, TTF2, TG, PCDH19, NDUFS7, GALE, PMM2, KDM5C, GNPAT, HCCS, SOX10, ACSL4, ERCC5, RAB3GAP1, NLGN4X, CLN3, B4GALT1, MTRR, CLN5, CNTNAP2, ASPA, SPRED1, DYRK1A, PGK1, CBS, UBE3A, ASL, SLC17A5, GLB1, CDKL5, B4GALT7, MED12, ATP7A, UPF3B, MAN2B1, EIF2AK3, NDP, SLC9A6, GRIN2B, CLN8, EHMT1, PEX7, BBS2, HLCS, NLGN3, ZNF711, PSAP, MECP2, PEX3, FANCC, HDAC8, HRAS, MAGT1, ASS1, ALG3, ERCC3, G6PD, NTRK1, PHF8, ALDOA, LRPPRC, HESX1, AMT, RAI1, TPP1, ATRX, BRAF, HPRT1, BCS1L, TPI1, DLD, SHROOM4, GPC3, MCCC2, DHCR7, SAR1B, ERCC6, DKC1, GK, PORCN, PTCH2, L1CAM, SHANK2, CREBBP, MTR, UBE2A, ERCC2, GNPDA1, PAFAH1B1, PEX1, OFD1, ZIC2, GM2A, SURF1, NDUFS2, PTEN, MID1, SGSH, HUWE1, PQBP1, ARHGEF7, IQSEC2, LIMK1, ARHGEF9, PODXL, PLP1, FTSJ1, GSS, SETBP1, PEX2, ATP2A2, JAG1, GLI3, ZNF384, PRSS12, PEX19, TGIF1, NRXN1, BCKDHB, GUSB, PEX10, GPI, PTCHD1, UBR1, SOS1, KAT6B, SMPD1, PTCH1, FGFR2, ZNF41, SLC4A4, NSDHL, ADA, PEX12, SLC16A2, AGA, RAB39B, MTHFR, ZNF81, QDPR, KCNJ11, DBT, MAP2K2, BBS1, DPAGT1, SOX3, TCF7L2, GAMT, NDUFA1, PEX5, PEX16, KRAS, SMS, RELN, CYB5R3, PAX8, IGF1, RPS6KA3, GCSH, SIX3, FGD1, GATM, SC5D, MCCC1, IKBKG, FH, ATN1, FOXP2, GRIA3, FANCB, MAOA, GDI1, TBCE, HDAC4, DPM1, ASAH1, MTM1, DMD, PPOX, DLG3, XPA, ATR, TSPAN7, BSCL2, PRDX5, ANTXR1, FANCA, IDUA, PTS, FRAS1, SLC6A8, DMPK, CDK8, KLF8, ABCC8, NAGLU, SMC1A, GCH1, SLC35C1, BCKDHA, PAK3, ALG6, DCX, MPP3, SUOX, CUL4B, TSC2, ARHGEF6, ALG2, NHS, FKTN, POMT1, PEX13, MTCH1, MOCS2, MKKS, EMX2, STXBP1, GLDC, MED17, BTD, MAP2K1, LAS1L, PRPS1, IL1RAPL1, ASPM, BCOR, ALDH18A1, CYP27A1, ATP6AP2, MPDU1, NDUFS1, SHOC2, SLC12A6, ZDHHC9, HCFC1, TTF1, FGFR1, ALG12, AP1S2, GCDH, AASS, CLN6, NDUFS8, KMT2B, NDUFV1, PC, TSC1, NDUFS4, ALDH5A1, SHANK3, PNP, PPT1, CLCN4, LAMP2, ALDH4A1, UBA2, ZEB2, SCO2, ALDH3A2, ADSL, SHH, ACOX1, BRWD3, FGFR3, KMT2D, ABCD1, SLC12A1, SRGAP3, ABAT, FMR1, IGBP1, PRNP, MYO5A, NBN, NPC2, NLRP2, ARX, FLNA, TCF4, ARSA, PCCA, RBM10, NF1, OAT, HSD17B10

Column: NIHMS1662702-supplement-1662702_Supp_Tab1-5.xlsx-Supplementray_Table_5-Unnamed_6
Caption: for up to 694 days in vitro (summarized in Extended Data Figure 1a and **Supplementary Tables 1**)
Genes (348): PTCH1, ZNF674, SC5D, GFAP, SOS1, AASS, PEX10, ADA, RAB3GAP1, GPC3, ERCC6, ALDH4A1, HRAS, RAB39B, ZNF41, SLC25A15, MGAT2, MED12, FLNA, IKBKG, B4GALT1, MTCH1, CYB5R3, LAS1L, MAGT1, POMGNT1, MCCC2, CLN6, MECP2, BCOR, ZIC2, MID1, TIMM8A, ATN1, PEX13, CYP27A1, SGSH, PMM2, FGFR1, CNTNAP2, YY1, STXBP1, PCCA, NDUFS7, SHROOM4, FUCA1, KDM5C, ATP2A2, GLDC, KAT6B, CUL4B, GALE, NRXN1, NPC1, IQSEC2, PSAP, GCSH, DIPK2A, ARSA, ANTXR1, NSD1, MTM1, PAK3, HCFC1, HDAC8, FANCC, PEX7, PRNP, CDKL5, XPA, TCF4, NDUFS8, MCOLN1, NDP, MLYCD, ALDOA, ASAH1, SYN1, MOGS, PRDX5, GPI, FKRP, GRIA3, CLN5, ABCC8, MAOA, FGD1, AK1, GLI3, BCKDHB, MBTPS2, TG, KMT2D, DPM1, KMT2B, FKTN, MOCS1, FANCB, BCKDHA, PTCH2, NEU1, UPF3B, MTRR, MAN2B1, ADSL, SLC12A1, RELN, GAMT, ARHGEF7, DNMT3B, NDUFS1, GSS, MAP2K1, SHANK2, SRGAP3, OFD1, NTRK1, NBN, ATR, DHCR7, ARX, GNPDA1, ATP6AP2, SLC4A4, LRPPRC, TTF2, PTPN11, FGFR3, SLC12A6, TPI1, GALT, BRWD3, RPS6KA3, HEXB, MKKS, ASL, SMS, DPYD, DYRK1A, LAMP2, KRAS, SDHA, DMD, CLN3, PORCN, NSDHL, SHANK3, PLP1, RAF1, CHD7, ABCD1, BBS4, HCCS, SHH, LAMA2, ATP7A, CA2, THRB, PEPD, TSPAN7, ARHGEF9, GNAS, GUSB, PDHA1, PAFAH1B1, SAR1B, DBT, CLN8, BTD, TTF1, GRIN2A, HLCS, POMT1, TSC1, DPAGT1, MAP2K2, UBE2A, AP1S2, OCRL, SOX3, EIF2S3, UBR1, EHMT1, HDAC4, NPC2, BRAF, PGK1, ERCC5, ERCC3, SIX3, NDUFV1, TSC2, MOCS2, ARHGEF6, CLCN4, GATM, SETBP1, IL1RAPL1, ACOX1, PEX12, DLD, BCS1L, NLRP2, HESX1, FTSJ1, ASPA, FMR1, DKC1, PEX6, SHOC2, PC, TPP1, G6PD, NLGN4X, CTSA, GK, MANBA, SLC9A6, MED17, SUOX, OPHN1, RAI1, EIF2AK3, MPDU1, NAGLU, L1CAM, FGFR2, RPL10, PANK2, CREBBP, GDI1, HUWE1, NF1, FOXP2, ZNF384, ASPM, GRIN2B, GCH1, UBA2, ATRX, ALG12, MPP3, PTCHD1, TGIF1, MCCC1, ITGA7, PQBP1, FBN1, SLC6A8, ABAT, HPRT1, MYO5A, PNP, JAG1, PEX2, PPOX, GNS, HMGCL, IDS, SLC16A2, ZNF711, FH, FRAS1, ERCC8, GM2A, HEXA, THOC2, SPRED1, GLB1, CASK, PHF8, ALG2, RPL15, PEX3, ALG6, ZDHHC15, PAX8, ERCC2, BSCL2, AMT, PPT1, NAA10, AGA, ZEB2, NDUFS2, SMC1A, ZDHHC9, EP300, B4GALT7, PTEN, PCDH19, GNPAT, SLC17A5, KLF8, EMX2, GCDH, TCF7L2, NLGN3, UBE3A, FANCA, MED23, HSD17B10, PEX5, PRSS12, RBM10, PCCB, CPS1, LIMK1, ALDH3A2, BBS2, NDUFA1, OAT, IGBP1, PTS, PEX1, CBS, NDUFS4, IDUA, SLC35C1, ACSL4, NHS, ALDH5A1, COX10, SURF1, KCNJ11, PEX19, SMPD1, PEX16, IGF1, PRPS1, SOX10, DCX, TCN2, MTR, MTHFR, QDPR, ZNF81, BBS1, DMPK, ALDH18A1, MCPH1, PODXL, DLG3, ALG3, CDK8, ASS1, PHF6, AFF2

Column: NIHMS1662702-supplement-1662702_Supp_Tab1-5.xlsx-Supplementray_Table_5-Unnamed_9
Caption: for up to 694 days in vitro (summarized in Extended Data Figure 1a and **Supplementary Tables 1**)
Genes (251): KCTD13, CHRNA5, GATAD2A, TSSK6, SF3B2, BAG5, EFEMP2, CCDC62, NFATC3, ARL14EP, RC3H1, DGKZ, ELOVL7, PRRT2, NDRG4, NACA, STAG1, PEX10, H2AC21, ACP2, SLC45A1, NAGA, ATPAF2, NGEF, H3C15, NT5DC2, H2BC21, BANF1, ARNT, NISCH, MSANTD2, SLC35G2, CUL3, EIF4EBP1, SF3B4, MAP3K11, CHEK1, PTPRF, ZNF592, RILPL1, CLCN3, CDK2AP1, TMED2, AKAP6, FXR1, SNORC, DGKI, SEC11A, TSNARE1, ATXN7, ANKRD45, RGS6, AMBRA1, SNAP91, CALB2, H2BC18, POLR3H, ZSWIM6, PROB1, SNRNP35, CHRM4, MAU2, KDM4A, SART1, SV2A, FANCL, H2AC20, CNTN4, MPHOSPH9, PACS1, BRINP2, ECM1, LRRN3, PLEKHO1, SF3B1, RBM26, RERE, ZSCAN2, DRAP1, DUS2, CACNA1D, DPH1, CRY2, ADAMTSL3, VRK2, PTPRK, EPN2, SHMT2, LETM2, DESI1, GAL3ST3, VPS45, ABCB9, MADD, HIP1R, SFMBT1, GTF2H3, NDUFA13, ARHGAP9, SRR, SMG6, RELA, TOM1L2, PRPF3, MTMR11, GLT8D1, HYI, SIPA1, CYP2D7, COXFA4L2, PCNX3, WDR73, ANKRD44, DOC2A, KLC1, NR1H3, NDFIP2, PPP1R16B, GOLGA6L4, NSD3, PRDM16, WBP1L, MVP, C11orf68, ARL6IP4, PRIM1, VPS37B, STAT6, HSPD1, NXPH4, TRIM35, NMB, CPEB1, MAZ, SLC39A8, PHF21A, DCLK3, EFHD1, HIRIP3, THOC7, LRP1, NT5C2, FOXP1, BOLA1, RAI1, MAD1L1, DDX55, TMEM219, ZFYVE21, GIGYF2, DNAJC19, FURIN, SIAE, H3C13, SETD6, PPP1R13B, KMT2E, SMIM15, MUS81, PLCL1, CPT1C, GFOD2, DDHD2, AKT3, CSTPP1, EMX1, PCGF6, LSM1, CTNNA1, MDK, RNASEH2C, KBTBD4, AP5B1, BTBD1, EPHX2, DRC3, CHRNA2, RABGAP1L, ANP32E, KCTD18, EIF1AD, CDIPT, TAOK2, CELF1, MARS2, TARS2, SRPK2, BAG4, ZEB2, DDB2, HSD17B6, INO80E, HARBI1, ASPHD1, WDR17, CTSK, PLCB2, ALMS1, ARHGAP1, RANGAP1, STIMATE, ATG13, CSDC2, ARHGEF16, ESCO2, DRG2, RPS17, PUS7, OS9, KIF22, MPPED2, CACNA1C, TKT, DARS2, RFTN2, OGFOD2, INPP4B, PTK2B, PITPNM2, CNNM2, AP3B2, PLCH2, HSPA9, EMB, SBNO1, CKAP5, STAR, TRANK1, GPM6A, MTRFR, ZNF408, ZBTB18, SREBF1, HSPE1, SZT2, CFL1, PACSIN3, GID4, NEK1, SNX32, KAT5, CCDC15, R3HDM2, ITIH4, IRF3, SPA17, CACNA1I, SEZ6L2, PRKD1, COA8, TYW5

Column: NIHMS1662702-supplement-1662702_Supp_Tab1-5.xlsx-Supplementray_Table_5-Unnamed_10
Caption: for up to 694 days in vitro (summarized in Extended Data Figure 1a and **Supplementary Tables 1**)
Genes (251): SLC35G2, H3C13, ZFYVE21, RPS17, NDUFA13, HSD17B6, COXFA4L2, STIMATE, MAP3K11, VRK2, NMB, GID4, DESI1, CFL1, ZBTB18, ANP32E, SNRNP35, HIRIP3, CRY2, DDX55, CDK2AP1, LRP1, RABGAP1L, STAG1, SEZ6L2, PTPRF, ANKRD44, SRPK2, PRRT2, CTSK, RFTN2, TRIM35, SPA17, NT5DC2, OS9, AMBRA1, KCTD13, HARBI1, KIF22, WDR73, TOM1L2, DGKZ, CLCN3, PROB1, HSPA9, MUS81, ARL14EP, HSPE1, SART1, SZT2, ZNF408, RGS6, CKAP5, TSSK6, EMX1, GFOD2, MTRFR, VPS45, CDIPT, NFATC3, RAI1, RILPL1, CSDC2, SHMT2, BANF1, TSNARE1, SLC45A1, GATAD2A, NSD3, KBTBD4, ELOVL7, INO80E, VPS37B, ARNT, CHRNA5, FXR1, PLCL1, SIPA1, DDB2, CACNA1I, SNAP91, ITIH4, RANGAP1, NDRG4, KAT5, NACA, PTPRK, BAG5, GPM6A, ZEB2, SNORC, LSM1, CHRNA2, MVP, GOLGA6L4, PRKD1, PITPNM2, MAD1L1, EPN2, ZSCAN2, FURIN, SBNO1, TAOK2, CUL3, SMG6, AP5B1, KCTD18, WDR17, THOC7, GIGYF2, ARL6IP4, MAU2, CTNNA1, DARS2, NT5C2, HYI, SV2A, GLT8D1, NR1H3, TRANK1, ACP2, LETM2, DPH1, EIF1AD, PACSIN3, CSTPP1, CALB2, BRINP2, AKAP6, EFHD1, CACNA1D, EPHX2, NISCH, CNNM2, MADD, DNAJC19, OGFOD2, AP3B2, CHRM4, ALMS1, SNX32, DRC3, H3C15, TMED2, MDK, SF3B2, CCDC62, MPPED2, ARHGEF16, ARHGAP9, ZSWIM6, NAGA, KMT2E, ANKRD45, DOC2A, SFMBT1, GAL3ST3, PACS1, PRDM16, ATXN7, ASPHD1, PEX10, SF3B4, KDM4A, CELF1, PRPF3, EIF4EBP1, DCLK3, RC3H1, MTMR11, R3HDM2, MARS2, LRRN3, MSANTD2, POLR3H, SIAE, STAT6, MAZ, CACNA1C, ECM1, ATPAF2, SREBF1, IRF3, MARS1, PRIM1, SLC39A8, CHEK1, DRAP1, COA8, TARS2, H2BC18, SEC11A, CPT1C, RBM26, RELA, NDFIP2, STAR, HIP1R, PCNX3, ARHGAP1, DDHD2, PPP1R16B, RNASEH2C, ABCB9, NXPH4, PLEKHO1, AKT3, GTF2H3, DGKI, TYW5, ATG13, BOLA1, PPP1R13B, CNTN4, MPHOSPH9, PUS7, SF3B1, PLCB2, KLC1, EFEMP2, EMB, HSPD1, TMEM219, SMIM15, PCGF6, BTBD1, PHF21A, C11orf68, H2BC21, CPEB1, H2AC20, TKT, SETD6, ZNF592, CCDC15, ADAMTSL3, NGEF, FOXP1, SRR, PTK2B, WBP1L, DUS2, INPP4B, BAG4, PLCH2, ESCO2, FANCL, DRG2, RERE, NEK1, H2AC21

Column: NIHMS1662702-supplement-1662702_Supp_Tab1-5.xlsx-Supplementray_Table_5-Unnamed_13; NIHMS1662702-supplement-1662702_Supp_Tab1-5.xlsx-Supplementray_Table_5-Unnamed_14
Caption: for up to 694 days in vitro (summarized in Extended Data Figure 1a and **Supplementary Tables 1**)
Genes (84): TRAPPC6A, ADAM10, NYAP1, PILRB, FERMT2, BIN1, CD2AP, ZNF232, APH1B, MARK4, PPOX, HLA-DRB1, AP4M1, APOE, DEDD, CLU, ZNF652, STAG3, ADAMTS4, TOMM40, TSC22D4, ZKSCAN1, PVR, PPP1R35, CCDC6, BCAM, SLTM, TRIM35, ZNF296, NUP88, ERCC1, B4GALT3, SPPL2A, WDR12, SORL1, CLPTM1, KAT8, SCARA3, APP, ZNF646, FBXL19, BCL7C, GPC2, NKPD1, ENAH, ICA1L, PSEN2, WIPI2, NECTIN2, INPP5D, CEACAM19, PTK2B, ABCA7, ZYX, PPP1R37, CNN2, ACE, PLCH1, SLC39A13, RAB8B, AGFG2, MINDY2, CHRNA2, RABEP1, ERCC2, PSEN1, PILRA, CLASRP, ZCWPW1, SLC24A4, TAOK2, POLR1G, ZFP3, STYX, PICALM, GEMIN7, BLOC1S3, BCKDK, EPHX2, CSTF1, C14orf93, IL34, RELB, GAL3ST4

Column: NIHMS1662702-supplement-1662702_Supp_Tab1-5.xlsx-Supplementray_Table_5-Unnamed_17; NIHMS1662702-supplement-1662702_Supp_Tab1-5.xlsx-Supplementray_Table_5-Unnamed_18
Caption: for up to 694 days in vitro (summarized in Extended Data Figure 1a and **Supplementary Tables 1**)
Genes (42): CD38, SNCA, OGFOD2, NCKIPSD, DGKQ, MICU3, ELOVL7, GPNMB, GALC, ZBED11, PINK1, C8orf58, SLC41A1, PARK7, PDLIM2, BIN3, MCCC1, NUP42, TMEM229B, KAT8, NUCKS1, PSMC3IP, FAM47E, PRKN, GCH1, KLHL7, SORBS3, CCNT2, TPM1, TMEM163, TUBG2, CTSB, RPAP1, DDRGK1, UCHL1, LRRK2, STK39, LACTB, TLN2, ATP6V0A1, FAM171A1, LSM7

Column: NIHMS1662702-supplement-1662702_Supp_Tab1-5.xlsx-Supplementray_Table_5-Unnamed_21; NIHMS1662702-supplement-1662702_Supp_Tab1-5.xlsx-Supplementray_Table_5-Unnamed_22
Caption: for up to 694 days in vitro (summarized in Extended Data Figure 1a and **Supplementary Tables 1**)
Genes (19): CHCHD10, TARDBP, ASAP1, DUSP10, CHMP2B, VCP, SP1, TIA1, C9orf72, TBK1, STX6, CCNF, FUS, MAPT, GRN, OPTN, DNAI3, SQSTM1, SLCO1A2

Column: NIHMS1662702-supplement-1662702_Supp_Tab1-5.xlsx-Supplementray_Table_5-Unnamed_25; NIHMS1662702-supplement-1662702_Supp_Tab1-5.xlsx-Supplementray_Table_5-Unnamed_26
Caption: for up to 694 days in vitro (summarized in Extended Data Figure 1a and **Supplementary Tables 1**)
Genes (111): ALDH7A1, HNRNPU, MTOR, CNTNAP2, ASAH1, CHRNB2, SCN1B, STXBP1, EPM2A, AFG2A, PRRT2, PRICKLE2, GNAO1, GABRG2, PNKP, TUBB2A, SCN3A, STX1B, NPRL3, LGI1, KCNQ3, ST3GAL5, FRRS1L, GABRB2, FOXG1, SERPINI1, WDR26, DNM1L, TSEN54, CDKL5, SIK1, GRIN2D, SNIP1, OTUD6B, BRAT1, ITPA, GABRB1, TUBA1A, GLDC, ALG13, GRIN2B, DENND5A, DOCK7, SLC2A1, ARX, KCNA2, ARHGEF9, SPTAN1, SCN8A, SLC1A2, SCARB2, STRADA, KCNQ2, GABBR2, KCNT1, CHRNA4, SLC25A22, RELN, NUS1, SCN1A, NPRL2, PIGA, DNM1, UBA5, KCNMA1, SYNGAP1, PRICKLE1, CHD2, CLN8, EEF1A2, AP3B2, SMARCA2, HCN1, PNPO, SYNJ1, PIGN, IER3IP1, SCN9A, SLC6A1, MDH2, CHRNA2, GRIN2A, WWOX, PCDH19, GABRA1, PLPBP, TPP1, GOSR2, KCNC1, PIGT, PLCB1, DEPDC5, SZT2, PPP3CA, FGF12, KCTD7, KCNB1, YWHAG, CSTB, MEF2C, SLC35A2, TBC1D24, CACNA1A, LIAS, SCN2A, GABRB3, SYN1, SLC12A5, TRAPPC6B, EFHC1, NTRK2
